Paper: PMC11808610
Source: Rummagene, which extracts columns of genes from supplementary tables. Genes are given as human symbols even where the study used another organism, and not in the table's order.

Column: BLOODA_ADV-2024-013696-mmc1.pdf-5-Unnamed_0
Genes (14): ASXL1, NRAS, TET2, EZH2, KMT2D, KRAS, TP53, CDKN2A, ZRSR2, PHF6, BRAF, U2AF1, CREBBP, MAP2K1
